Paper: PMC9822106 (part 29 of 178)
Source: Rummagene, which extracts columns of genes from supplementary tables. Genes are given as human symbols even where the study used another organism, and not in the table's order.

Column: pcbi.1010761.s009.xlsx-Endo_GEMs-V3132
Genes (25): ANKRD28, ZNF687, MID1IP1, TMEM143, B3GNT5, ATF7IP, MAP2K4, ZMIZ1, ULK4, CLEC7A, JARID2, WDFY3, PITPNM2, DNAJC5, POLI, TUBGCP2, NIPBL, SETDB1, RBM14, OAS2, IDNK, ENTPD1, PPFIBP1, POMC, NGLY1

Column: pcbi.1010761.s009.xlsx-Endo_GEMs-V3133
Genes (24): MRTFB, RIC1, NFIB, CNOT11, SCAMP4, YPEL1, SCYL2, METTL18, NLRX1, TRIM59, DNAJB4, NRIP1, MRPL10, ATMIN, VCAM1, ORMDL3, ALPK1, NEK5, ZNF551, ADAM17, POMT1, RUBCN, APBB3, TBX1

Column: pcbi.1010761.s009.xlsx-Endo_GEMs-V3134
Genes (27): BDKRB2, MCM9, FAM117A, TBC1D9, KCTD20, PRKCE, EFEMP1, APC, RAB13, DLG1, BAHD1, MAP3K7CL, IER5L, CWC22, SOCS7, TFPI2, F2RL3, SYNPO, CDKN1C, ATG2B, ZMYM3, IGSF22, PELI2, HAUS2, TENT4B, ZNG1B, TRIM8

Column: pcbi.1010761.s009.xlsx-Endo_GEMs-V3135
Genes (25): RAB11FIP1, DHX30, CCDC186, ZNF394, GNAQ, ZNF350, DAAM1, PLCB1, ZNF487, KIAA0586, URGCP, DDIT4, UXS1, SLC7A6, ARHGAP26, RAPGEF3, ZNF800, PHF21A, KLHL25, INSR, ACLY, RECQL, PATZ1, STX17, KDM1B

Column: pcbi.1010761.s009.xlsx-Endo_GEMs-V3136
Genes (25): GAK, POMC, CRIM1, INPP5K, RAB8B, LRRC14, CCPG1, STRADB, GNLY, PGD, ARHGEF7, SMG7, TRIM33, FILIP1L, USF3, HSPB8, CENPC, GM2A, MBTPS1, TLR1, SGF29, MYL5, CCRL2, CPNE2, STX12

Column: pcbi.1010761.s009.xlsx-Endo_GEMs-V3137
Genes (24): DOK3, CAV2, MOSPD2, ASTE1, HMBOX1, EDRF1, WDR26, ITPRID2, AP1G2, KRT86, FBXO11, AGTPBP1, ZNF600, RPRD1B, USP25, NAIF1, FHOD1, IPMK, NR3C1, COL1A1, DGKE, PGPEP1, CYP27A1, ZNF790

Column: pcbi.1010761.s009.xlsx-Endo_GEMs-V3138
Genes (27): GABARAPL1, LPCAT2, CYB5D1, NT5C3A, ETV1, HTRA1, CCDC7, ORMDL3, RBM12, TNFRSF21, NPRL2, SPRY1, ESYT2, SPNS2, NBPF15, SNRNP48, IVL, PAXBP1, SCEL, PRKACB, THRA, TAB3, LRIF1, DCAF1, RAP2C, VPS9D1, TRIM33

Column: pcbi.1010761.s009.xlsx-Endo_GEMs-V3139
Genes (26): ITCH, ATXN2L, ACOX1, MTMR3, ICA1L, KLHL28, F3, DHX57, LDLRAP1, SMAD9, BCOR, SLC49A3, TAOK1, CSF1R, CLU, CCNY, CD55, RNASEK, MAP7D3, ARMC7, ATP13A3, GPANK1, RAD1, BAHD1, SPRTN, MAP2K7

Column: pcbi.1010761.s009.xlsx-Endo_GEMs-V3140
Genes (27): THY1, PPTC7, SLK, PRXL2A, CLN3, NR2F2, CERT1, SNRK, DMXL1, MAN1A1, TRIB2, FMO5, ZNF561, HGS, ECE1, ZKSCAN1, IER3, AXIN1, RAB27A, PPP6R2, ZNF44, AMMECR1, ZRSR2, TNFSF12, EXOG, CES2, PDS5A

Column: pcbi.1010761.s009.xlsx-Endo_GEMs-V3141
Genes (24): SIMC1, ZNF439, EDEM3, ADCK1, SERPINF1, STMN3, PIK3R3, IFIT2, RAPGEF2, CKS2, PECR, XPO1, CRACR2A, MVD, UGDH, TOX2, LYRM9, BLTP1, EXOSC6, LY75, HIP1, RMND5A, AREL1, RNF135

Column: pcbi.1010761.s009.xlsx-Endo_GEMs-V3142
Genes (25): MAP1LC3A, SLC25A37, LRRC27, EPHX2, SMOC2, WDR6, HHEX, PCED1B, STAM, SCYL2, INSIG1, KANK3, PALMD, SMAD5, HTT, SOBP, ZFYVE16, DNAJC10, TMEM127, MSL2, GDPD5, DPP4, PRMT7, ACSL1, PTPRG

Column: pcbi.1010761.s009.xlsx-Endo_GEMs-V3143
Genes (26): BCL2A1, TMEM170A, NR2C1, ZDHHC21, TMEM63A, FRAT1, NFIB, SHROOM1, MICAL1, RPAP2, CARNMT1, ZCCHC10, CEP192, ZNF320, AMFR, GRN, TNKS, TTC13, RUBCN, FAM76A, RBM22, FICD, ICE2, ZNF518A, CHSY1, ZNF562

Column: pcbi.1010761.s009.xlsx-Endo_GEMs-V3144
Genes (27): ADAM12, MIGA1, H2AC25, COQ10A, MIS18BP1, WDR82, PER1, GBA2, MAU2, IGFBP5, YTHDF3, HAUS3, SESN3, ZNF331, CIC, RGCC, TRAFD1, CNOT8, PDPR, NPAT, RYBP, GOLGA4, FNDC1, ERRFI1, TCTN3, C12orf60, HEXIM1

Column: pcbi.1010761.s009.xlsx-Endo_GEMs-V3145
Genes (28): SCRN2, AHR, ZNF677, BAHD1, ITIH5, SMCO4, IDE, EHMT2, FGFBP1, SFXN3, DOP1A, TBX1, VRK3, PRPF39, SLC24A1, TMEM33, SMCHD1, VPS41, ARL4A, SEC31B, NPC2, C6orf132, TMEM131, BLVRB, CPD, EME2, TRAPPC10, CUL4B

Column: pcbi.1010761.s009.xlsx-Endo_GEMs-V3146
Genes (26): CEACAM21, KCTD20, GMEB2, SFR1, RIN2, HERC6, SLC43A2, EP300, ZNF333, DAB2, HIP1, MAN2A2, USP32, EMSY, HIF1AN, MPZ, STEAP4, ATM, FHL3, SERPINH1, ATG9A, COP1, CAMK1D, ZNF385D, ABHD18, STRN3

Column: pcbi.1010761.s009.xlsx-Endo_GEMs-V3147
Genes (25): RGS14, BMPR2, RNF6, CDKN1C, RAP2C, LTB4R, MGP, RBM34, MED14, GTF2IRD2B, PEX26, TMEM86B, TRUB1, SYP, YBX3, RAB3GAP2, LENG8, DSE, ANKRD49, VEZF1, XIAP, ZBED2, METTL8, TUBB2A, ZNF83

Column: pcbi.1010761.s009.xlsx-Endo_GEMs-V3148
Genes (28): SETD6, DGKE, MTMR12, TRIM66, DCAF5, NIPAL3, TMEM65, WDR37, LPAR2, KIF21A, PARP12, ANKRD17, NCALD, HSPA1B, PRXL2A, ZNF644, TRRAP, JARID2, THUMPD1, SLC25A38, ZBTB41, CCDC71L, TOP3B, SLC43A1, PNPLA6, BNIP3L, RHPN1, SLC18B1

Column: pcbi.1010761.s009.xlsx-Endo_GEMs-V3149
Genes (27): SLC35E1, ZNF800, STRBP, PTAR1, MKNK2, TK2, ZNF431, DEFB4A, SCO2, SFXN3, ZNG1E, DDX51, ZC3H10, N4BP1, FRMD4A, MRPL53, SOD3, RC3H2, TMTC1, RNF125, CGRRF1, ZFP82, NT5C3A, MEF2C, FXYD6, ABHD2, FRMD4B

Column: pcbi.1010761.s009.xlsx-Endo_GEMs-V3150
Genes (27): PPFIA1, TUBB6, WIPF2, KLHL36, ZNF526, IFT38, CIC, GPR155, STK32C, WHAMM, GLMN, MAP3K10, LY96, RPS3A, UGGT1, STN1, SLC51A, GPATCH1, ZNF548, MSRB1, PTGIR, CHD1L, BMF, WDR44, ACSL4, PDK4, SLC27A3

Column: pcbi.1010761.s009.xlsx-Endo_GEMs-V3151
Genes (26): ACTN1, MMD, ZNF75A, CAV1, UBN2, IL2RA, RALGDS, WDFY1, SNTB2, PDCD1, FOXO4, CLSTN1, ZNF200, NFIL3, ZNF518A, RAB31, HMGCS1, PLPP3, ZFHX3, IVNS1ABP, MIIP, DHRS1, ATXN3, CLDN15, PRR12, POFUT2

Column: pcbi.1010761.s009.xlsx-Endo_GEMs-V3152
Genes (27): LTB, MIA2, CCN1, RASA1, PCYT2, RGCC, ARL17A, SELENON, CEBPB, HLX, CIPC, PPP6R2, NEK8, MIDEAS, NOTCH4, KBTBD8, C2CD5, CD69, ZNF615, SMURF2, ETV3, ZNF512, RDH13, SRF, CNBD2, DUSP2, KMT2D

Column: pcbi.1010761.s009.xlsx-Endo_GEMs-V3153
Genes (27): STAB1, THAP12, ZNF385A, GARRE1, OSBPL10, TMEM33, MAFK, PRSS23, EPCIP, USP33, PI3, MGP, RIN2, PLEKHN1, KDM5D, GPCPD1, IGFBP3, HFE, EXOC6, PFN2, LMO2, PCGF3, NEK9, LMOD3, TMPRSS6, EEF1G, SLC30A4

Column: pcbi.1010761.s009.xlsx-Endo_GEMs-V3154
Genes (26): SMNDC1, CAPN12, TXNRD1, TSLIG2, ZBED5, SNX14, ATP11B, GTPBP1, ANGPTL2, NCOA6, NR2F2, SELENOM, RPS6KC1, MRPL1, CARNMT1, S1PR1, STX16, CAPN15, TAS2R4, FBXO28, NAF1, USPL1, HPS1, HVCN1, ZNF689, ZNF292

Column: pcbi.1010761.s009.xlsx-Endo_GEMs-V3155
Genes (28): SIPA1L3, KIAA1143, RNF138, NBPF14, MAN2A1, FBP1, TEP1, KLF5, DIS3, RND1, MEF2A, TEPSIN, BCAT1, ZNF124, CFAP20, TCF7L2, ZNF546, DHRS1, MLLT11, DKK1, MON2, SPINT2, WWP2, NNT, ZNF692, RIF1, USP49, TXNDC16

Column: pcbi.1010761.s009.xlsx-Endo_GEMs-V3156
Genes (23): CDKN2C, PIK3C3, RFX3, SDR39U1, KMT2B, SLC7A6OS, VPS36, PRR5, PTPN12, ARMCX3, POU3F1, OTUD7B, DCTN4, TMEM255B, FBXL5, KIAA2013, ARMC2, NADK, MALT1, XYLT1, RRAGB, FAM193B, CEP192

Column: pcbi.1010761.s009.xlsx-Endo_GEMs-V3157
Genes (25): SFXN5, CCDC80, FAM78A, ZNF582, ZNF263, ZNF865, EFHC1, CENPT, NUPR1, KCTD2, MTF1, DDI2, NAF1, BEST1, PIK3R1, CR1, ARHGAP18, RHOQ, CPNE8, FBRS, SGSM1, ACSF3, NTS, ARMCX4, TUBB6

Column: pcbi.1010761.s009.xlsx-Endo_GEMs-V3158
Genes (27): JUN, GCLM, MTFP1, MAP3K12, FHIP1B, MAP3K3, MYBL1, FAM169A, ZNF571, TLE1, PRMT7, RHBDD1, TNFRSF10D, EEF1G, CNPPD1, SLC7A7, FAR1, PEX39, HOOK3, USP49, TRUB1, SMPD3, SOX4, ITM2A, AGGF1, BBC3, EDRF1

Column: pcbi.1010761.s009.xlsx-Endo_GEMs-V3159
Genes (27): MBD3, ACOX1, NINL, PCDH12, MMP11, APMAP, MYD88, PURB, WDR26, BRD1, MYO15B, LBH, ESF1, EIF5AL1, MITF, SUCO, NR2F2, NOTCH4, NUPR1, SPHK2, MPZL3, ZNF236, SLC43A1, RGS18, BTG2, PCED1A, LIX1L

Column: pcbi.1010761.s009.xlsx-Endo_GEMs-V3160
Genes (26): EEF1G, KRABD5, PTPRN2, SGF29, TNFRSF18, ATP2A3, SLC20A1, ZNF688, CCP110, GCNT2, TTC32, TINAGL1, CNTNAP3B, SERPINE1, ACACB, TOR1AIP2, WDR44, CTCF, TMEM63A, MZF1, B3GNT2, SUZ12, SENP3, TRIM11, PRIMPOL, FURIN

Column: pcbi.1010761.s009.xlsx-Endo_GEMs-V3161
Genes (28): CUX1, ST8SIA4, EXOSC6, ZNF383, NPAT, ULK3, DCAF8, S100PBP, NOL10, IPO8, SPIN2B, AP1M1, EPC2, RAB4B, MTMR9, SGSM3, JADE2, SEC24B, ZNF765, AKAP7, FKBP4, ZNF12, ZNF668, RNASEK, PDE7B, ZNF124, WASHC1, ARMCX3

Column: pcbi.1010761.s009.xlsx-Endo_GEMs-V3162
Genes (24): BIRC3, CDK1, RHOT1, RNF146, RRAD, NKAPD1, PRPS1, POLR1F, AOPEP, CST3, NPEPPS, SACM1L, DISC1, SLC25A36, MAP3K7, DMXL2, RPP21, TMEM255B, FGL2, CPSF7, TRIM41, GNG2, CDH5, CHMP7

Column: pcbi.1010761.s009.xlsx-Endo_GEMs-V3163
Genes (27): SPIDR, KIDINS220, ATF2, ZBTB4, PDGFRA, SNCG, FCER1G, SLC35E2B, JUP, TMEM192, ERCC5, BRAF, MAGT1, SERPINB8, C5orf63, PRICKLE4, GBA2, BCLAF3, ITFG1, ZNF101, APOL2, ZFAND2A, UIMC1, PRRC2A, RBM41, CNOT8, EPC2

Column: pcbi.1010761.s009.xlsx-Endo_GEMs-V3164
Genes (27): B3GNT2, ZNF275, POMT1, WDR82, SBNO2, ZNF816, ERCC5, MLLT10, ZNF134, STAT6, MSC, ATG14, DNASE1L3, SLC39A9, PCLAF, RC3H2, NUDCD3, PATJ, SUPT3H, GABPA, APPL1, SENP6, ZNF646, ZNF526, UGDH, OTUD7B, FHL1

Column: pcbi.1010761.s009.xlsx-Endo_GEMs-V3165
Genes (24): XPO7, NAF1, LTBP4, BMAL1, CCDC159, RAP1GDS1, SLCO2A1, YJU2B, OASL, DUSP28, RNF19B, CAAP1, ZBTB43, RNF169, ITGA5, ZMAT3, MYBL1, TEPSIN, STK38, EPS15L1, HPS4, MED15, UNC119, SYNE1

Column: pcbi.1010761.s009.xlsx-Endo_GEMs-V3166
Genes (23): MLH3, ZNF600, NKAPD1, KAT8, LAMP3, NBL1, B4GALT1, HPS3, ZNF227, MBD3, TRAPPC9, OSGIN2, SH2B2, POLI, ADAMTS4, ZNF684, SLC25A37, RLF, MSL2, BCAM, ZNF761, LIPA, ZFYVE26

Column: pcbi.1010761.s009.xlsx-Endo_GEMs-V3167
Genes (26): NR2F1, CCL23, DIP2A, MT1E, NAPB, ZNF682, GJA1, TRUB1, RAB3GAP1, EGR1, MMGT1, RREB1, FOXO3, KMT5C, ZFR, RGS14, SPSB2, GNB5, TOB1, MAN2C1, STRN3, SIDT2, RFX5, ATP9B, ZNF844, IRAK3

Column: pcbi.1010761.s009.xlsx-Endo_GEMs-V3168
Genes (25): MDC1, GIMAP7, CUX1, LACTB, PCNA, CAMTA2, NQO1, F2R, GSAP, ABHD10, PGBD2, S100A4, CDH5, CCL18, RBM15, NLRC5, MEF2C, IRAK1, OTULINL, NSF, BLOC1S6, ANGPTL2, RHPN1, CAVIN1, SGSM2

Column: pcbi.1010761.s009.xlsx-Endo_GEMs-V3169
Genes (29): ZC3H10, ANAPC1, SETD6, TMEM120A, TAPT1, RASSF2, NAMPT, NOL9, HTRA1, RSAD1, ABCG1, DUSP22, CTDSPL2, CEPT1, FEZ1, BLOC1S3, MED17, EIF2AK3, IL17A, TRIM4, CD68, ZNF677, DXO, MAP3K7CL, ACTA2, ZNF487, TCEAL9, NLRC3, PIAS2

Column: pcbi.1010761.s009.xlsx-Endo_GEMs-V3170
Genes (25): CLDN5, DGCR2, TRMT2B, S100A13, GALNT1, IDO1, SMAD1, CD79B, DCP1A, DYRK1A, ZBTB43, IFI44L, ABCA2, NEIL2, FAM110A, ITPRIP, CEMIP, FBXO42, ENTPD1, RC3H2, FAM91A1, TASOR2, GSR, PMCH, POGZ

Column: pcbi.1010761.s009.xlsx-Endo_GEMs-V3171
Genes (28): TBP, ARMH3, NEU3, GRAP, NFATC2, DENND5A, LETMD1, ITPR1, PIK3CA, SEC23A, HNRNPUL2, EP300, LIMS2, KLHL18, PCDH17, OGG1, MPZ, SETD4, HOMER1, CSTB, FOXO3, GMEB1, TNKS, TNIK, MED23, UBE2V1, IL23A, CLN3

Column: pcbi.1010761.s009.xlsx-Endo_GEMs-V3172
Genes (26): NFAT5, INPP5B, POU2F1, MED29, PATZ1, HYPK, MAP2K4, DYRK1A, TMSB15B, XPA, CABIN1, ZNF419, MED16, FMNL3, RNF111, KBTBD7, ZNF821, MTG1, RFTN1, RDH11, RAB27A, FDCSP, RAB29, KLHL36, ARHGEF37, PHF7

Column: pcbi.1010761.s009.xlsx-Endo_GEMs-V3173
Genes (24): SNAI2, ACLY, ZNF790, PRDM1, SH2D3C, GLYR1, PDS5B, SLC35A1, LYL1, TLNRD1, MALT1, ZZEF1, TIGD7, MAN1C1, ZNF775, SLC25A20, SLAMF7, TMEM140, LIX1L, C9orf72, ASB1, MTRFR, PMEPA1, TINAGL1

Column: pcbi.1010761.s009.xlsx-Endo_GEMs-V3174
Genes (26): SETD1A, ZMIZ1, ASB7, LY96, HOXB4, PANK2, STC2, CLASP2, ING3, MOAP1, MARCKSL1, NAA25, NUDT17, IL17A, CC2D1A, PPOX, PGGHG, TNFSF10, CAAP1, ZNF571, HEATR1, CPAMD8, DDHD1, MLLT3, MAP3K11, DCAF1

Column: pcbi.1010761.s009.xlsx-Endo_GEMs-V3175
Genes (27): ACSS2, CTDP1, HGSNAT, GTF2H2C, SOS2, TBC1D31, TRIOBP, ZNF554, TSHZ3, WASHC2C, SAMD9, SOCS5, NPEPPS, ITGA5, ZBTB38, PER1, MMP3, GBP1, MMP7, CD96, STXBP4, METTL3, CTC1, CCND1, GAPVD1, ERMAP, SNED1

Column: pcbi.1010761.s009.xlsx-Endo_GEMs-V3176
Genes (27): CKLF, SPATA20, NCOR2, SLC38A10, FBXW11, GABARAPL1, TAMALIN, GCC1, MAP2K7, GSTM3, NUDT16, SGIP1, TGFA, ZNF585B, ZNF688, NBEAL2, PHF6, ZFYVE28, MAPK14, VAMP1, PHF12, LETM2, EDNRB, PRR5, TNFRSF17, RBM48, ADPRH

Column: pcbi.1010761.s009.xlsx-Endo_GEMs-V3177
Genes (26): ATP10D, FUT4, IFI27, OBI1, CNKSR3, ZNF688, PTCRA, ZNF467, RDH11, BGN, SPAG9, CDH5, GPR137B, MRC1, SMG6, ZNF628, SENP5, TOR1AIP2, S100A8, FXYD6, SECISBP2L, AHR, VPS13D, EGLN1, TMEM140, CAVIN2

Column: pcbi.1010761.s009.xlsx-Endo_GEMs-V3178
Genes (27): NAP1L3, S100A9, SEC24C, SCPEP1, NAP1L5, TMED5, IER5, ZNF654, TECPR1, TFRC, DST, PPP1R10, ZBED5, PNPLA6, CTSS, THBS1, AMFR, GASK1B, C15orf40, TPM1, PRKAR2B, TRIM5, SP140L, L3MBTL3, METAP1D, ZFP82, NRROS

Column: pcbi.1010761.s009.xlsx-Endo_GEMs-V3179
Genes (27): ACAT1, MCM5, RDH11, MAN1A1, PDE7A, PRMT9, YTHDF1, WASHC1, DPF2, POLI, CFAP20, AGGF1, UPF3B, RHOU, ZSCAN5A, ZC3H4, BLVRB, HHEX, RAB11FIP1, XRN1, MTSS1, STXBP4, PCID2, ITGA10, NFIL3, MMAA, OPA1

Column: pcbi.1010761.s009.xlsx-Endo_GEMs-V3180
Genes (27): AQP1, CPPED1, THAP6, EFNA5, PIP4P2, TMEM41B, SPEN, SYNGAP1, GALNT11, ATXN7L1, WDR48, UNC119, BFSP2, RLF, RNPC3, ASNSD1, RCAN1, EPHX2, KIZ, C1orf56, PRKCH, FOS, RNF14, TCF4, WHAMM, ADAM19, SLC40A1

Column: pcbi.1010761.s009.xlsx-Endo_GEMs-V3181
Genes (27): SEL1L3, TOPORS, RBM33, ANKH, PGD, LOXL2, SLC15A4, HLX, RFTN1, SEMA6A, RNF111, ANKRD36C, CBX4, RAD51D, LRRC7, ALDH2, TARBP1, CXCL2, ROBO4, STC1, FAAP100, FBN1, SYCE1L, BDP1, TLK1, AQR, POMC

Column: pcbi.1010761.s009.xlsx-Endo_GEMs-V3182
Genes (27): DBF4B, PAFAH2, DHX37, PITPNC1, IL6R, TCTN3, CEP250, RPS3A, CDK1, MAPK11, CLASP2, TRIM66, KYNU, PURA, TRIM25, TIA1, AHR, ZNF280D, LEF1, VIPR1, TTC38, TMEM245, ATXN2L, NEIL2, ICA1, ZNF385A, NCOA3

Column: pcbi.1010761.s009.xlsx-Endo_GEMs-V3183
Genes (27): PSEN1, SHLD1, HTRA3, LAMA4, PLCG1, INSIG1, PRKRIP1, ARHGAP11B, GBP1, CASC3, ARID3A, RCBTB2, ITGA5, SNN, EFEMP1, BLVRB, PRSS23, MITF, DCLRE1C, RABGAP1, PEX1, ALPL, ST6GALNAC6, NAA16, ANKRD13A, FBXW11, ADAM17

Column: pcbi.1010761.s009.xlsx-Endo_GEMs-V3184
Genes (23): DXO, SPAG9, SPIN2B, METRNL, NOMO3, BKGD, RNF24, BPGM, ZNF529, TBKBP1, VPS53, PUM1, BICRAL, FBLN7, CCDC9, PRR14, ZNF527, BROX, HERC4, ZNF383, CHMP7, PGGT1B, SESN2

Column: pcbi.1010761.s009.xlsx-Endo_GEMs-V3185
Genes (27): ZNF217, SCN9A, CRYZL1, GSTM3, LACTB, CCNT1, SAMD4B, RASGEF1B, ARHGAP24, RIPK3, SH3BGRL2, TCF20, CNEP1R1, STIM2, GCH1, ATG2A, WDR73, TINAGL1, KLF8, TMED5, RRM2B, BTN3A3, PRRT2, SUN1, SOD2, VPS54, R3HDM1

Column: pcbi.1010761.s009.xlsx-Endo_GEMs-V3186
Genes (25): MIDN, ZNF224, NXF1, MMRN2, RBSN, WDR37, IFI27, LENG1, TLE3, TNFRSF12A, ING3, MSH3, ADA, ZNF624, LPAR6, IL6ST, TNFRSF10A, DAPP1, ZNF792, MYCT1, XPNPEP3, BOLA2B, ABLIM1, SUSD6, MLKL

Column: pcbi.1010761.s009.xlsx-Endo_GEMs-V3187
Genes (28): ZNF124, ULK4, IREB2, ENG, CUL2, H6PD, ITPKB, CYP2R1, SBF2, WDFY2, TLE1, FAM110D, PELI2, SIN3A, ZEB2, COQ7, ZNF761, USP12, MR1, ZNF487, SLC15A4, SOCS3, CTSS, TAF1C, DYSF, MT1X, SC5D, USP32

Column: pcbi.1010761.s009.xlsx-Endo_GEMs-V3188
Genes (25): SMAGP, TRAPPC10, PREPL, SAMD4A, SLC25A37, RBP1, USP10, FYRD1, CDK11A, PIK3CA, LGMN, RBM45, THBS1, TP53INP2, MICAL3, ZNF417, HELLS, POLG2, SLC18B1, TTL, GABPB2, ZNF75A, CDH5, NAAA, COG2

Column: pcbi.1010761.s009.xlsx-Endo_GEMs-V3189
Genes (24): RELCH, SGPP1, CXCL9, SZT2, LY6G5C, ZDHHC6, CRABP2, PPIC, CD6, EMP2, TOB1, MANBA, SIN3A, ZNF248, APOOL, UXS1, ZBTB1, TMEM154, STMN1, ZNF281, WRN, MR1, HSPBAP1, ZNF680

Column: pcbi.1010761.s009.xlsx-Endo_GEMs-V3190
Genes (25): SBNO2, USP19, KDM6A, KBTBD2, RIN2, RNGTT, GRAP, GIMAP6, ZBTB2, TIRAP, MAP3K7, ZNF76, ITFG2, TTLL4, UBN2, PPP2R2B, CCDC9, MGST2, POMT1, PNPLA2, SLC20A1, NPRL3, PDE2A, CCDC50, MAP7D3

Column: pcbi.1010761.s009.xlsx-Endo_GEMs-V3191
Genes (26): CXCL5, PMP22, GDPD1, FGD4, ZNF417, NCOA6, CBL, POLR2J2, HEATR3, LMTK2, UBR4, SBF2, NPEPPS, TMEM60, USP28, ATP6V1A, CD34, GLE1, SLC49A3, KLHL12, PCLAF, LPCAT1, SVIL, KIF20B, FNDC3A, MEOX1

Column: pcbi.1010761.s009.xlsx-Endo_GEMs-V3192
Genes (25): SLC7A7, ST8SIA1, CSAD, FAM174B, ZEB1, LHFPL6, TAGLN, NDRG1, EFNA1, SLC16A4, ZNF514, BRD3, ZYG11B, TMX3, PUS7L, INPPL1, PGD, USP28, LCN2, TRAF6, TATDN2, HINFP, LYPLAL1, KDM2B, DHRS1

Column: pcbi.1010761.s009.xlsx-Endo_GEMs-V3193
Genes (28): SELENOM, RGS3, MBTD1, KLHDC1, SPHK1, ATP6V1A, RPAP1, ARID4A, SYNGR1, RAB1B, RNASEK, RBL1, AGGF1, FRYL, FXYD6, PNPLA6, BLTP1, IER3, PLAGL2, ZNF747, BAG5, MEST, SPSB2, CEP126, FAM53B, TGFBR3, TMLHE, PMP22

Column: pcbi.1010761.s009.xlsx-Endo_GEMs-V3194
Genes (22): SYNC, SPRR1B, TBPL1, MICU2, ACAA2, ARL4A, NXPE3, SUGP2, TMEM170A, C11orf71, MCM7, SLC8B1, HILPDA, ICE2, BCL9L, COX18, GCLM, ANKDD1A, LIPT2, COL6A2, GNS, ATP6V1A

Column: pcbi.1010761.s009.xlsx-Endo_GEMs-V3195
Genes (24): ZNF227, SHROOM1, DGKE, CCN2, ATP6V0A2, ZNF680, CBX4, ZNF347, SULF1, OAS3, GPX1, RANGRF, PTPN9, MSL1, NBAS, TINAGL1, GIMAP7, PDZK1IP1, GAB1, CNPPD1, ZNF394, ARMC8, JUNB, HLX

Column: pcbi.1010761.s009.xlsx-Endo_GEMs-V3196
Genes (27): PPM1D, C1GALT1, SMCR8, TDP1, TMEM192, CLASP1, CDK11A, TSPAN2, KCTD20, FBXO48, KICS2, PLAT, TMEM181, MAPRE2, GRK5, ZBTB34, GTPBP2, RPAP1, SESN1, ZC3H4, KRT16, PCNX4, LRRC27, RABL2B, IVL, SOCS2, KDM5D

Column: pcbi.1010761.s009.xlsx-Endo_GEMs-V3197
Genes (28): FBXO3, PMEPA1, CBFA2T3, EGR1, IFI6, RCOR3, ALPL, SPINT2, ARHGEF26, RGPD5, FEM1A, ITFG1, AGA, CDC42EP4, ZNF780A, MTERF2, TRIM39, FOXP3, SAMTOR, MLKL, SNX27, PAQR8, BAZ2B, ZNF282, KCNE3, PDLIM1, MEF2C, SNTB2

Column: pcbi.1010761.s009.xlsx-Endo_GEMs-V3198
Genes (26): KMT2C, TMEM167B, STYX, LZTR1, FKBP15, DENND1B, KRT6A, MRPL53, PLAGL1, ZNF282, DICER1, TMEM176A, PPP4R3B, USPL1, UVRAG, BANP, PPP1R9B, SBF1, FGL2, LMNA, ETFDH, ARRB1, ADAM15, SPNS3, CREB1, YY1AP1

Column: pcbi.1010761.s009.xlsx-Endo_GEMs-V3199
Genes (24): RBMXL1, INTS3, PRKCE, APMAP, RPRD1A, GLMN, SF3A2, RALGAPA1, SIRT1, CRYZL1, SLC35E2B, ATXN2L, SERINC2, CREB1, HERC5, NR4A1, SAMD9, TUBB2A, RBSN, ST6GALNAC3, HHEX, ZNF518A, TRMT13, TC2N

Column: pcbi.1010761.s009.xlsx-Endo_GEMs-V3200
Genes (29): CAPS, ABL2, KIF21B, SNX13, ZNF8, SENP7, BIRC3, CDKN3, ATP5MGL, SAXO6, DHX57, VPS52, PTPRN2, AQP1, ANKS3, CORO7, TOM1, COL3A1, CSNK1G3, NPC1, DSTYK, HYPK, DUSP5, AKAP7, NCF4, C20orf204, ZNF335, LYZ, IRF2BP2

Column: pcbi.1010761.s009.xlsx-Endo_GEMs-V3201
Genes (24): NRL, CDC42EP4, ARAP1, PYGO2, FNDC3A, CPT1A, XPO7, MCOLN1, LCAT, MIDN, PDE12, BCLAF3, SERPINB9, ATP10D, ANGPTL4, MYLIP, ERRFI1, MAPK8IP3, CSNK2A2, AASDH, TINAGL1, MTM1, IL3RA, RCBTB1

Column: pcbi.1010761.s009.xlsx-Endo_GEMs-V3202
Genes (23): SPEN, UBN2, PGF, IGFBP6, LAMC1, RNPC3, ZNF740, RALGPS2, LGALS7B, LIF, SMG5, PARP16, GON4L, SF3A2, TYK2, CLSTN1, SLC39A8, SERINC5, MTERF2, CCDC14, TBC1D15, DENND6B, STK24

Column: pcbi.1010761.s009.xlsx-Endo_GEMs-V3203
Genes (28): IFI6, USP33, FES, ITIH5, EEF1G, PDE4D, TET2, SHISA2, CAMK2G, FAM13B, TPM2, TUBD1, FAR2, TRAF1, STK36, CYB5D2, ZFYVE28, RUNX3, CAPG, UBE3D, NFE2L3, IVNS1ABP, ZNF25, GPS2, ACER3, ST8SIA1, PFN2, ETV6

Column: pcbi.1010761.s009.xlsx-Endo_GEMs-V3204
Genes (28): ST6GALNAC6, TM4SF18, CCDC28A, ARID2, TP53I11, CEBPD, SERTAD2, EED, ZNF136, FAM91A1, OSBPL7, KLHL20, BRSK1, MAML2, GAB1, RAP2C, USP24, CYB5R5, PTP4A3, PRDM1, YY1AP1, PPP4R3B, AMT, IGFBP5, SGK3, RUFY2, GK5, NPEPL1

Column: pcbi.1010761.s009.xlsx-Endo_GEMs-V3205
Genes (27): ZNF350, TCP11L2, KRT17, MAML1, LYSMD3, OSBPL5, GJA1, NEIL1, NFX1, MMRN2, RNF125, MYL5, PGBD2, SPSB2, KMT5B, FAM110D, SLC2A6, TUBB4B, RENBP, GATA2, ACTR3B, SCN3B, MIDEAS, ATP9B, NIBAN2, RAB3GAP1, SYS1

Column: pcbi.1010761.s009.xlsx-Endo_GEMs-V3206
Genes (29): MSL2, TAF1, NDRG1, NEDD1, KLHL9, INO80B, SEC23A, ZNF142, STRN4, REC8, WDFY3, MYO5A, C1orf56, NGLY1, ETNK1, PRSS23, ADPRM, AVL9, ADPRH, UBR4, FNDC3A, MID1IP1, CD55, RUNX1T1, STIM2, ZNHIT6, MRI1, TNFAIP2, FBXO44

Column: pcbi.1010761.s009.xlsx-Endo_GEMs-V3207
Genes (24): TAF6L, ZNF550, CDC14A, SP140L, TRAPPC10, ETS2, RPS6KC1, ACTA2, CTBP2, RANBP9, MSL2, SIRPA, MAFK, MAFB, BEND7, ISG20, CHFR, AP1M1, ZCCHC7, TGFBR3, IGF2R, ATAD2, RAB3GAP2, SYNC

Column: pcbi.1010761.s009.xlsx-Endo_GEMs-V3208
Genes (26): CDK5RAP1, CNOT11, ARSA, TTLL4, TET3, RNF170, TRAPPC9, TUBGCP2, RNASEK, VTI1A, AGFG1, BEX2, IPCEF1, ARHGAP1, TRABD2A, PYGO2, CAPS, BRD3, CTHRC1, ZNF626, TRIB1, SH2D3A, EVI5, ATP6V1B2, CFL2, RPL23A

Column: pcbi.1010761.s009.xlsx-Endo_GEMs-V3209
Genes (27): RASSF3, OSBPL5, TBC1D15, DHFR2, CAMK2D, S100A8, CEP170, U2AF1L4, MROH1, ESYT2, TCF7, STMN1, ITPR2, HOMER1, ZNF816, HOXB2, AGFG1, PLEKHG2, UVSSA, USP12, METTL8, PRKCH, KBTBD2, MAVS, VCPKMT, GCH1, SYNPO

Column: pcbi.1010761.s009.xlsx-Endo_GEMs-V3210
Genes (26): KCTD20, CCAR2, MCM9, MLXIP, GSPT2, SOAT1, PPP2R5A, MAP3K7CL, FMOD, GRIPAP1, TFRC, ME2, CCDC50, SLC43A1, FABP5, NPHP3, RAB3GAP1, ADGRF5, FAP, ATF5, CD55, ADA2, SPRR2F, CEP135, BCL11A, SLC20A1

Column: pcbi.1010761.s009.xlsx-Endo_GEMs-V3211
Genes (26): FLOT2, CMTR2, ZSWIM9, RAB4B, PIDD1, RHOV, ANKRD37, ABCG1, SECTM1, BTN3A1, RNFT1, SPHK2, EPM2AIP1, TULP4, AZI2, PARP12, IL3RA, MEMO1, CPSF7, SOS2, ZMYND8, ZSCAN9, TAOK2, SLC24A1, CYP2R1, TSPAN13

Column: pcbi.1010761.s009.xlsx-Endo_GEMs-V3212
Genes (26): RLF, SPTBN1, GIMAP7, RHOBTB3, KANSL1, INTS1, RAI14, ASCC3, CDKN2AIP, NECTIN2, STX16, CCDC32, MAP3K11, APBB3, NOTCH1, OAS2, RAB27A, ARMCX3, FAM199X, SLC4A7, ZNF354B, CDKN2A, RAMP3, ARSB, VPS9D1, TM4SF18

Column: pcbi.1010761.s009.xlsx-Endo_GEMs-V3213
Genes (23): HOXB3, SPTY2D1, RETREG1, SETD5, EHBP1L1, DAB2, RAB5B, PELI2, PRKAB2, IFRD1, SPRR2G, TAB3, DPF2, ISG20L2, ZNF441, DIRAS3, ITGAE, WDR83, MYEF2, NFATC2, MTHFR, ACOT7, TSLIG3C

Column: pcbi.1010761.s009.xlsx-Endo_GEMs-V3214
Genes (27): NACA2, CDA, TTC38, TCAF2, PIGG, ZBTB20, JAG2, CNOT4, MADD, MCPH1, ZBTB33, TFCP2, ATG16L2, STRADB, INSR, OTUD7B, BBS2, SLC16A3, CRTC1, NFX1, GAS7, FHL3, PALMD, KCTD18, HDAC4, CHIC1, USP11

Column: pcbi.1010761.s009.xlsx-Endo_GEMs-V3215
Genes (27): BBC3, PARP12, PSPC1, ZNF91, GPRASP1, TOP2B, AXIN1, RCBTB2, ANKRD27, BORCS6, DYNC1LI2, INO80B, APC, KYNU, NCBP3, SESN1, KCTD2, NFIL3, ADGRL2, RHOT1, MFAP2, RNF125, KBTBD11, GIMAP6, R3HDM2, ADGRG1, UBXN2A

Column: pcbi.1010761.s009.xlsx-Endo_GEMs-V3216
Genes (27): ZNF385A, ORC4, ATXN2L, GADD45A, TM4SF18, PBX3, LRP2BP, ZBTB1, ANGEL2, CDC20, SPRR3, CSF2RB, ZFX, AP1G1, NICN1, MEGF9, ZNF548, ZNF414, PBX2, BCL2A1, TRRAP, BLOC1S3, ZFYVE28, ZNF83, NAIP, SH3TC1, ERGIC1

Column: pcbi.1010761.s009.xlsx-Endo_GEMs-V3217
Genes (29): GSTP1, PPP1R12C, PREX1, BNC2, NINL, VPS39, ARL8B, PITPNM1, LIMS2, TMEM127, AQP1, DLC1, GON4L, SORL1, FBXW8, TRIM4, ARRB1, RGCC, SLC60A2, ZFHX3, EEF1G, MIOS, ARMCX5, PRKACB, CNOT10, ERMAP, NR2C1, PRKCQ, BBC3

Column: pcbi.1010761.s009.xlsx-Endo_GEMs-V3218
Genes (26): MALL, CGRRF1, VPS54, ACSS2, LRG1, RBM15, RAD1, PGAP1, C2, UBE4A, TMEM106B, USP22, CXCL13, ING1, AMDHD2, TMEM100, POLR2A, STN1, AP4E1, IGFBP6, CCDC88A, PCNA, TAF6L, SDC4, GNPAT, TMEM107

Column: pcbi.1010761.s009.xlsx-Endo_GEMs-V3219
Genes (27): SLC25A38, IRF2BP2, RELCH, FEM1B, ASAH1, PANK3, ATF7IP, IFRD1, PDGFD, DYSF, SIN3B, TLNRD1, GPANK1, CHSY1, PARP6, USP25, HELQ, TASOR2, ABRAXAS1, PGBD2, MALL, SEC24B, SYT11, FCGR2A, NEIL2, SNAPC1, SLC37A3

Column: pcbi.1010761.s009.xlsx-Endo_GEMs-V3220
Genes (24): DIS3L2, ABI3, WAPL, ATP8B2, PCED1A, MR1, SMOX, TUG1, ELK4, FAM217B, CASP10, ENO2, BRD10, IL6ST, LMBRD2, EEF1G, STMN1, WNT5A, IRF9, LRCH3, TTC38, HELB, TSPAN7, TMEM144

Column: pcbi.1010761.s009.xlsx-Endo_GEMs-V3221
Genes (26): DDHD2, ATF2, RND3, STRN, SVIL, SRRT, VHL, DOCK9, SENP1, UBE2Q1, NEIL2, TBP, CEP135, RAB12, ZXDC, A2M, NEU3, SLX1A, CENPF, USP28, LARP4B, CNN3, LRCH3, PUS7L, RASSF2, FES

Column: pcbi.1010761.s009.xlsx-Endo_GEMs-V3222
Genes (28): FKBP11, LAMA4, ATOSA, EID3, GOLM2, ADM, PPP1R12B, XIAP, SDC4, PI4KA, VPS18, SMC1A, MIOS, GPR160, PTMA, PPP1R3E, NFKBID, H2AZ1, AMMECR1, GPS2, AFF3, SP1, ZMYM5, MAN1A1, PLVAP, LRIF1, RDH10, SNX10

Column: pcbi.1010761.s009.xlsx-Endo_GEMs-V3223
Genes (29): IL36G, TNNC2, RPRD2, PARP10, TBC1D19, PSMA6, KLF2, ELN, SBF2, COX7A1, ELMOD3, SERPING1, SLC40A1, SP1, CD40, PERP, DNAAF9, SFRP1, SEMA6B, RALGAPB, WWC3, CREBBP, AP2B1, SORD, H2AC6, PLXNA3, GABBR1, POM121C, ZNF41

Column: pcbi.1010761.s009.xlsx-Endo_GEMs-V3224
Genes (27): ZBTB20, CEMIP2, NR4A1, VPS45, HUS1, CSF1, ANKRD27, DSP, CD40, RAB3GAP2, F2RL3, PPP6R2, NECAP1, CRCP, ACSS2, LYPD3, WDR37, TMEM33, PDLIM5, IPO8, GSR, ABAT, RHOBTB3, ZNF276, STAM, NIPBL, MLLT6

Column: pcbi.1010761.s009.xlsx-Endo_GEMs-V3225
Genes (28): PCNX4, ARHGEF7, ZNF518B, TNFRSF18, AARSD1, EMCN, REV3L, C19orf47, SVIL, TOX2, PNPLA8, GCLM, TRIM5, ATP6V0A2, SIDT2, ADRB2, H2AC6, LYRM1, PLAGL1, C20orf204, SETD7, KLHDC4, STK24, ZNF254, PPM1F, AGAP6, C6orf47, CRY1

Column: pcbi.1010761.s009.xlsx-Endo_GEMs-V3226
Genes (26): SLC24A1, HEG1, NBPF15, BLOC1S3, R3HDM1, ATP6V0A2, ETV3, PPP1R15B, TMPRSS11B, C2orf69, KDM3A, IL6, MAN2A1, ORMDL3, ZSCAN5A, C2orf76, WDR26, ACTB, LRCOL1, SLFN11, MPV17L, BEX5, NCAM1, F8A1, AGA, MARCKS

Column: pcbi.1010761.s009.xlsx-Endo_GEMs-V3227
Genes (26): TMEM143, DDIT4, ACSS2, ZNF677, RIPK3, CCDC88B, ZNF747, ZNF429, ZFP91, COL6A3, ZNF385D, TMEM255B, GNA13, SIRAL2, SEMA3B, CSGALNACT2, LAMA3, TTC7A, DYRK1B, ARHGAP12, SLC9A6, TTC39B, ELMO1, TET2, LY6D, FILIP1

Column: pcbi.1010761.s009.xlsx-Endo_GEMs-V3228
Genes (23): C5AR2, VPS36, MED29, R3HCC1L, PCDH17, ZCCHC2, SPIN4, MPP7, AHR, FAM76B, BBIP1, EPB41, PMCH, SLC35E2B, OSGEPL1, TNNC1, MEF2C, B3GAT2, AXIN1, LACTB, MAP3K1, RND3, KIF13A

Column: pcbi.1010761.s009.xlsx-Endo_GEMs-V3229
Genes (28): NPIPB5, SCYL3, ZNF740, IL17RA, OLFML2A, USP36, FANK1, ZNF551, LPGAT1, HDDC3, TLR1, SCO2, ESYT2, SNAP47, TXNDC11, CYTH3, AP4B1, TBC1D14, ANGPT2, ATF2, PDS5B, CCDC57, POM121C, DRC12, ME2, RPS3, FN1, ARHGEF2

Column: pcbi.1010761.s009.xlsx-Endo_GEMs-V3230
Genes (25): ACSS1, IRAK4, GRAP, LHFPL6, ANKRD44, B3GAT2, MCM3, CXCL16, IKZF5, GCLC, SYCE1L, ZNF181, PAX5, ATP1B3, ARHGAP18, HEXD, SCAPER, NPTN, CCL20, YOD1, ARNT, PIGM, TBC1D9, ATP6V0A1, APPL1

Column: pcbi.1010761.s009.xlsx-Endo_GEMs-V3231
Genes (28): FHIT, LRRC8C, MARCKSL1, ANTXR2, SNIP1, CIDEB, FBXO21, BTN2A1, FBXO11, KDM6A, PCNX2, NUAK1, DENND4B, ITIH5, XPO4, MDFIC, USP10, MAOB, WDFY2, RAPGEF2, TENT2, PNPT1, SLC71A2, SESN1, NOTCH1, AGFG2, ADHFE1, SMAD9

Column: pcbi.1010761.s009.xlsx-Endo_GEMs-V3232
Genes (27): HBEGF, PPFIA1, QRICH1, GPX1, CHD8, CNKSR3, H1-4, DENND5A, TANGO6, C12orf76, ZNF254, CDKN2AIP, KBTBD2, RFFL, RELL2, TRIM8, FCMR, UXS1, GTF2H2, BRAF, H2BC21, IP6K1, HS3ST1, MAP3K7, POM121C, AKAP10, ZNF445

Column: pcbi.1010761.s009.xlsx-Endo_GEMs-V3233
Genes (24): PHF2, DGKQ, DDX51, FHIP2A, UBR1, MZF1, POU5F2, ASB7, MR1, CYB5D2, ZNF526, ADGRL4, CSF2RB, CD83, PHTF2, ANKRD36, RASA1, GTF2B, TTC32, DOCK5, SORBS2, GOLGA4, CCDC28A, FAM13A

Column: pcbi.1010761.s009.xlsx-Endo_GEMs-V3234
Genes (27): PMS1, TCTA, PLOD2, DCUN1D1, PPM1D, HRH2, PALMD, CAAP1, CTCF, ZNF605, PITPNM2, TNFAIP6, CNPPD1, HMGCS1, ABCA2, NQO1, PITPNC1, MCM3AP, OTUD3, JUP, PIK3R5, NADK, BRD9, RAB33B, SPATA2L, C1S, BTBD7

Column: pcbi.1010761.s009.xlsx-Endo_GEMs-V3235
Genes (26): ANKRD36C, SNAPC1, HIP1, MYD88, SPHK2, UNC119, PHKA2, POLRMT, DUSP1, PIK3C2A, COA6, THAP6, SDCBP2, MPHOSPH9, HSH2D, RPRD2, RSAD2, LCE3D, NECTIN2, LIMD1, RBM27, ARL4A, SP2, MAFB, APOE, ZNF350

Column: pcbi.1010761.s009.xlsx-Endo_GEMs-V3236
Genes (26): MRPS31, DCAKD, PLCB1, SENP5, SH2B1, ARPIN, FRMD4B, AVL9, ZNF507, SIMC1, PDLIM3, NSF, MAP4K5, CRYZL1, GGA3, MVD, XRCC4, TRIM8, ZNF692, TCF7, POGK, IFFO1, TET2, LTA4H, NUP58, HDAC4

Column: pcbi.1010761.s009.xlsx-Endo_GEMs-V3237
Genes (29): CYYR1, CAAP1, ZNF644, SP3, S100A2, LRBA, GDAP2, CCL3L3, SULT1C4, MGA, TENT4B, RBM45, AP1AR, PAQR6, CGAS, TFE3, UBXN11, TNFRSF10D, FOSB, KLHL20, SLN, RNF130, CRIM1, RANGRF, ZFC3H1, FIG4, HSPA2, IRF2BP2, MCPH1

Column: pcbi.1010761.s009.xlsx-Endo_GEMs-V3238
Genes (23): LACTB, NPAT, WDFY3, MCRIP2, CIDEB, FXYD2, BRD3, GDPD5, HSDL1, RFESD, AOPEP, KIF2A, FYCO1, VPS53, EXTL3, CCR10, FAM110D, ATXN1L, TRPM7, SPTLC2, ANGEL2, RAB3D, BTG1

Column: pcbi.1010761.s009.xlsx-Endo_GEMs-V3239
Genes (28): RGS4, CAPN3, UFL1, CCN1, ACYP2, CREB3L2, HEATR3, LACTB, C3orf62, CTSD, SOAT1, FAM111A, LAMB2, SLC25A42, PCED1A, ELMOD3, PGPEP1, PCNX1, IFIT5, TPK1, VCPKMT, B3GNT2, SLITRK4, JOSD1, RPS3, ADCY4, RECK, MCTP2

Column: pcbi.1010761.s009.xlsx-Endo_GEMs-V3240
Genes (25): TNFRSF21, RAD9A, APOC1, DUSP6, PCBP3, TRIOBP, PCLAF, CTDSPL2, G2E3, SHLD2, CBL, PCED1A, GAPVD1, DCP1A, VILL, PRKACA, BACH1, ZNF362, CLCN7, TBPL1, RNF130, CEMIP, SIK3, ZNF280D, RAP2C

Column: pcbi.1010761.s009.xlsx-Endo_GEMs-V3241
Genes (25): SNX9, TBC1D15, FKBP11, CDKN2D, KRTDAP, ATXN2L, KIN, DENND10, ZSWIM1, EAF1, TBC1D24, ZNF101, ALOX5, FBXO46, ABHD18, FAM13B, SYNJ1, RFTN1, RFX2, MRPL10, MEX3C, LENG1, IREB2, TMEM120A, CSGALNACT2

Column: pcbi.1010761.s009.xlsx-Endo_GEMs-V3242
Genes (29): CMTM4, SLC40A1, METTL22, SERPINE2, ZNF302, LMO7, RIN3, LYRM1, STMN1, ARAP3, SWT1, AVL9, TDP1, RXRB, ERCC6, LAMB1, NCAM1, RSAD2, MCM3, SLC2A4RG, ZDHHC21, ZNF217, MTA2, KLF7, HIF1AN, NCDN, SEC24C, TNPO3, SNRK

Column: pcbi.1010761.s009.xlsx-Endo_GEMs-V3243
Genes (25): ATAD2B, BRD3, FBXW4, OMA1, RBM33, PDPR, PPIL2, GMCL1, APLNR, CUL3, CHORDC1, FRS3, OSBPL11, KDM6B, SOCS3, MAP2K4, UBE4A, FAM91A1, SSX2IP, NINJ2, CMPK2, STIM1, FNDC3A, NFIB, C20orf204

Column: pcbi.1010761.s009.xlsx-Endo_GEMs-V3244
Genes (28): OSBPL11, RBMXL1, FUOM, GNG7, SLC30A7, RBM22, NPIPB15, MAFK, BRF1, IL11RA, HEXD, MALT1, UVSSA, THAP6, CARNMT1, EIF4E3, CUL9, ZDHHC20, PIKFYVE, MAGEH1, ABI3, PHLDA1, DCAF8, PANK2, SIN3B, SLC25A36, SOAT1, PDE2A

Column: pcbi.1010761.s009.xlsx-Endo_GEMs-V3245
Genes (27): POFUT4, HOXB4, TIMD4, GLUL, THADA, RAD51B, PPM1K, VPS45, DGLUCY, D2HGDH, ZFYVE16, LYST, GPR183, PHKA2, ZNF875, CITED2, FOXK2, DDX60L, LIPA, ABCD4, GOLGA8A, ERAP1, ZNF668, TOP3B, PIGN, VRK3, OAS1

Column: pcbi.1010761.s009.xlsx-Endo_GEMs-V3246
Genes (26): ZBTB43, FSTL1, SIRAL2, ARL5B, CHCHD6, B4GALT1, MORN3, RBM43, ATP8A1, MKNK1, ZDHHC20, GGA2, ACTA2, KANK3, GAB2, ARL14EP, APBA2, DCLRE1C, C2, HOXD9, ZNRF2, GABARAPL1, MMP17, QRSL1, SCO2, NGDN
